Paper: PMC10253470
Source: Rummagene, which extracts columns of genes from supplementary tables. Genes are given as human symbols even where the study used another organism, and not in the table's order.

Column: ijms-24-09730.pdf-1-Gene
Genes (36): ADAMTS13 BATF2 BPI CAPN1 CCPG1 CCR3 CDKN1A CTSG ELANE FAIM2 GFI1B GUCY2C HGF HUNK IL13 IL4 MCAM MEX3A MGLL MPO MYLK3 NECTIN3 P2RX1 PDK4 PLA2G3 PLA2G7 POM121L2 RALBP1 RAPGEF4 SLC22A1 SLC27A2 STX1A TLR9 TMEM26 TNXB VSNL1
